Source: Rummagene, which extracts columns of genes from supplementary tables. Genes are given as human symbols even where the study used another organism, and not in the table's order.

Genes (7): CCDC39, CCNO, DNAH11, DNAH5, DNAI1, ODAD1, ODAD2
Column: OTO2-7-e28.nxml--Gene_mutation
Caption: A total of 25 participants were recruited for this study. The median age was **1**  Various Genetic Mutations of Children With Normal U‐Sniff Results and Abnormal U‐Sniff ResultsDNAH5321CCNOARMC4DNAH11CCDC114CCDC39DNAI1Negative (phenotypically confirmed)

Paper: PMC10046730
